Paper: PMC7981264 (part 6 of 6)
Source: Rummagene, which extracts columns of genes from supplementary tables. Genes are given as human symbols even where the study used another organism, and not in the table's order.

Column: NIHMS1666748-supplement-1666748_Supp_Data11.xlsx-Terms_with_Genes_dn_grade_UCEC-Symbol
Caption: (p<0.01, Pearson’s, from Figs. 1a and 1b) with tumor grade for each cancer type (**Supplementary Data 11**)
Genes (186): ABI2, ACSL5, AFDN, AKAP12, ALG14, ANAPC2, ANAPC4, AP3B2, ARHGAP32, ARNT2, ATM, ATP1B2, ATP2B1, BBIP1, BBS1, BBS2, BBS4, BBS5, BBS7, BBS9, BCL2L13, BCL2L15, BCR, BRIX1, CCAR2, CDC16, CDC23, CELSR1, CEP83, CETN2, CHD3, CHD4, CLASP1, CNP, COASY, COL3A1, COPS3, CSNK1A1, CSNK1G1, CSNK1G2, CSNK1G3, CTNNA2, CTNND1, CTNND2, DCAKD, DCTD, DDB2, DGCR2, DSP, DYNC2H1, DYNC2I1, DYNC2LI1, EEA1, EFCAB7, EI24, EIF4G3, ENDOG, EPB41L2, EPS8, ETV6, EXPH5, FAS, FBN1, FBXL17, FBXO22, FMN1, FZD3, GAB1, GAB2, GAPDH, GATA2, GNA14, GNG12, GPS1, H6PD, HLA-DMA, HOMER1, IFT122, IFT140, IFT172, IFT22, IFT38, IFT43, IFT46, IFT52, IFT54, IFT56, IFT57, IFT70A, IFT74, IFT80, IFT81, IFT88, INPP5E, IQGAP2, IRS1, ITGB4, KATNB1, KCNQ1, KDM2B, KDM5A, KDM5C, KMT2C, KRT18, LCA5, MACROH2A2, MAML3, MARK1, MBP, MME, MMP7, MSX1, MT-ND4, MYO1E, NCBP1, NCOA6, NCOR2, NDUFC1, NDUFC2, NFATC2, NFIX, NME7, NPHP4, NUMA1, PAK1, PAK4, PGR, PHLDA1, PIK3C2A, PLA2G4A, PLCB1, PML, PREX1, PRKAA1, PROX1, PTRH2, RFX7, RGL1, RHPN2, RNASEL, ROR2, RPL19, RPL24, RPL29, RPL3, RPS6KA3, SCRIB, SEC31A, SGSM3, SLC1A5, SMAD2, SNAP23, SORBS2, SPTBN1, SRCAP, SSH1, STING1, STXBP4, SYNE1, SYNE2, TBC1D4, TBX2, TBX3, TCTN2, TCTN3, TJP1, TLR3, TM7SF3, TMEM231, TP53BP1, TRAF3IP2, TSC2, TTC21B, TTC8, TTF1, TWIST1, TWIST2, ULK3, USP6NL, VPS16, VPS18, VPS39, VPS41, WDR19, WDR35, ZBTB17

Column: NIHMS1666748-supplement-1666748_Supp_Data11.xlsx-Terms_with_Genes_up_grade_Glio-Symbol
Caption: (p<0.01, Pearson’s, from Figs. 1a and 1b) with tumor grade for each cancer type (**Supplementary Data 11**)
Genes (513): ACP1, ACTL6A, ACTL6B, ADA, ADAR, ADSL, AGPS, AHCY, AIFM1, AKAP13, AKAP9, ALDH18A1, APEX1, ARCN1, ARHGEF2, ARID1A, ARID4B, ARMC8, ASNS, BAD, BCAT1, BCL10, BCLAF1, BID, BRAP, BRD2, BUB3, C1QBP, CACYBP, CAD, CALD1, CALR, CALU, CAND1, CARM1, CASP3, CBX1, CBX3, CBX5, CCAR2, CD2BP2, CD93, CDC27, CDC34, CDC37, CDC40, CDK2, CDK6, CELF1, CELF2, CEP170, CEP43, CHD3, CHD4, CLASRP, CNOT1, CNOT9, COIL, COL4A2, COL5A1, COL6A1, COPS7B, CPOX, CPSF1, CPSF4, CREB1, CS, CSNK2B, CSTF1, CSTF2, CSTF2T, CSTF3, CTBP1, CTBP2, CTPS1, CTR9, CUL4B, CYCS, DCTPP1, DDB1, DDX17, DDX5, DHX15, DHX16, DHX8, DHX9, DIABLO, DIAPH1, DNAJA1, DNAJC7, DNAJC8, DNMT3A, DTYMK, DUT, DYNC1LI1, DYRK1A, EEF1A1, EEF1D, EEF1G, EEF2, EGFR, EHMT1, EHMT2, EIF1AX, EIF2B1, EIF2B2, EIF2B3, EIF2S1, EIF2S2, EIF2S3, EIF3A, EIF3B, EIF3E, EIF3F, EIF3H, EIF3I, EIF4A1, EIF4B, EIF4E, EIF4G1, EIF5A, EIF5B, EIF6, ELAVL1, ELOB, EML4, ENAH, EPHB2, EPRS1, EXOSC2, EXOSC4, EXOSC7, EXOSC9, FAF1, FASN, FEN1, FH, FKBP4, FKBP5, FMR1, FN1, FTO, FUBP1, FUS, FXR1, GABPA, GALNT2, GFPT1, GGH, GID8, GNPAT, GPC1, GPX7, GSPT2, GTF2B, GTF2F2, GTF2I, H2AZ2, HAT1, HCFC1, HDAC1, HDAC2, HIRIP3, HMBS, HMGB2, HMGN1, HNRNPA1, HNRNPA2B1, HNRNPAB, HNRNPC, HNRNPD, HNRNPF, HNRNPH1, HNRNPH2, HNRNPK, HNRNPL, HNRNPM, HNRNPR, HNRNPU, HSD17B10, HSF1, HSP90AA1, HSP90AB1, HSP90B1, HSPA14, HSPA5, HSPA9, HSPD1, IARS1, IDE, IGFBP2, IGFBP5, ILF2, IMPDH2, IQGAP2, JUN, KDM1A, KDM3B, KHDRBS1, KHSRP, KIDINS220, LAMA4, LAMB1, LAMC1, LEO1, LIG1, LMNB1, LRPPRC, LSM2, LSM4, LSM7, MAD1L1, MAD2L1, MAEA, MAGED1, MAPK7, MAPRE1, MCM2, MCM3, MCM4, MCM5, MCM6, MCM7, MDH2, MFAP1, MMP14, MPO, MRE11, MSH2, MSH6, MTA1, MTA2, MYH10, MYL6B, MYO9B, NAA15, NAA50, NAP1L1, NBN, NCBP1, NCBP2, NCOR1, NDUFAF3, NDUFAF4, NELFA, NELFCD, NELFE, NFIB, NFIX, NNMT, NONO, NRF1, NSDHL, NUCLEOLIN, NUDC, NUDT21, NUMA1, NUP107, NUP133, NUP153, NUP214, NUP88, NXF1, ORC3, P4HA2, PABPC1, PAF1, PAICS, PAIP1, PAK2, PAPOLA, PARN, PARP1, PBX1, PCBP1, PCBP2, PCNA, PDIA6, PFAS, PGAM1, PHB1, PITRM1, PLIN2, PLOD1, POLD2, POLE3, POLR2A, POLR2B, POLR2C, POLR2E, POLR2G, PPAT, PPIB, PPIG, PPM1G, PPP5C, PRCC, PRKAR1A, PRKDC, PRMT1, PRP4K, PRPF3, PRPF4, PRPF40A, PRPF6, PRPF8, PSMA1, PSMA2, PSMA3, PSMA4, PSMA5, PSMA6, PSMA7, PSMB1, PSMB2, PSMB4, PSMB5, PSMB6, PSMB7, PSMC1, PSMC2, PSMC3, PSMC4, PSMC5, PSMC6, PSMD1, PSMD11, PSMD12, PSMD13, PSMD14, PSMD2, PSMD3, PSMD6, PSMD7, PSMD8, PSME3, PTBP1, PTGES3, PYCR1, RACK1, RAD21, RAD50, RAN, RANBP1, RANBP10, RANBP9, RARS1, RBBP4, RBBP7, RBM12B, RBM14, RBM17, RBM39, RBM4B, RBM5, RBMX, RBPJ, RECQL, RFC2, RFC3, RFC4, RFC5, RNF40, RNMT, RNPS1, RPA1, RPA2, RPA3, RPL11, RPL12, RPL14, RPL9, RPLP0, RPLP1, RPLP2, RPN1, RPS10, RPS2, RPS20, RPS21, RPS28, RPS3, RPS5, RRM1, RSL1D1, RTF1, RUVBL1, S100A9, SAP18, SAP30, SART3, SCRIB, SEC13, SEC24C, SEPHS1, SERPINH1, SET, SETDB1, SF3A1, SF3A2, SF3A3, SF3B1, SF3B2, SF3B3, SF3B4, SFPQ, SFSWAP, SHMT2, SLC16A1, SLC16A3, SLC2A1, SMAD4, SMARCA4, SMARCB1, SMARCC1, SMARCC2, SMARCD1, SMARCE1, SMC1A, SMC2, SMC3, SMC4, SMS, SNIP1, SNRNP40, SNRNP70, SNRPA, SNRPA1, SNRPB, SNRPB2, SNRPD1, SNRPD2, SNRPD3, SNRPE, SNRPF, SNRPG, SNU13, SOX9, SPP1, SREK1, SRM, SRPK1, SRPK2, SRRM1, SRSF1, SRSF2, SRSF3, SRSF4, SRSF5, SRSF6, SRSF7, SRSF9, STAG1, STAG2, STMN1, STRAP, SUB1, SUGP1, SUGP2, SUMO1, SUPT4H1, SUPT5H, TAF12, TAF7, TARDBP, TBL1XR1, TCP1, TEAD1, TERF2, TERF2IP, TFRC, TGFBI, THRAP3, TIMP2, TIPRL, TLE3, TMED10, TMPO, TNC, TOMM40, TOP1, TP53BP1, TRA2B, TRAFD1, TRAP1, TRIM28, TXN2, TXNL4A, U2AF1, U2AF2, UBA1, UBE2E1, UBE2G1, UBE2G2, UBE2I, UBE3A, UFD1, UGDH, UIMC1, UPF1, USF2, USP7, VCP, XPO1, XRCC4, XRCC5, XRCC6, XRN2, YBX1, YBX3, YWHAQ, ZFR, ZMIZ1

Column: NIHMS1666748-supplement-1666748_Supp_Data11.xlsx-Terms_with_Genes_dn_grade_Glio-Symbol
Caption: (p<0.01, Pearson’s, from Figs. 1a and 1b) with tumor grade for each cancer type (**Supplementary Data 11**)
Genes (429): ABAT, ABI1, ABI2, ACADS, ACADVL, ACAN, ACSL6, ACY1, ADH5, AGPAT3, AHCYL1, AIF1, AKAP12, AKR1A1, AKR1B1, AKR1C3, AKR7A2, ALAD, ALDH1A3, ALDH1L1, ALDH4A1, ALDH9A1, ALDOC, ALOX5, AMOT, AMT, ANK3, ANXA2, ANXA4, ANXA5, ANXA6, AP2M1, APBB1IP, APPL1, ARF6, ARHGAP5, ARHGEF6, ARL8B, ARPC1A, ASAH1, ASAP1, ASAP2, ASL, ATG3, ATG7, ATP1A1, ATP1A2, ATP1B2, ATP5ME, BAG3, BBS1, BBS4, BBS7, BBS9, BSCL2, BST1, CAB39L, CALCRL, CAMK1, CAMK2G, CAPN1, CAPN2, CAPN7, CAPNS1, CASK, CASP1, CAST, CAVIN3, CBR1, CBR3, CC2D1A, CCDC6, CD151, CD38, CD44, CD59, CD81, CD9, CDC42, CDH10, CHL1, COMT, COPS7A, CPT1A, CRK, CSRP1, CTNNA2, CTNNA3, CTNNB1, CTNND2, CTSD, CTTN, CYB5R1, CYB5R2, CYB5R3, CYFIP1, CYFIP2, CYLD, CYP27A1, DAB2, DAG1, DBNL, DCAKD, DCN, DDAH1, DDR1, DLG1, DMD, DOCK1, DOCK2, DPYSL2, DSTN, DYNLT3, ECHDC1, EHBP1, EHD1, EHD2, EHD3, EIF5B, EIPR1, ELMO1, ENOPH1, ENTPD1, EPB41L1, EPB41L2, EPB41L3, EPB41L5, EPHX1, EPHX2, EPS15, ERBIN, ESD, EXOC2, EXOC3, EXOC5, EXOC6B, EXOC7, FABP5, FAH, FAS, FCGR1A, FHIT, FHL1, FKBP8, FYN, GAMT, GAPDH, GATM, GBP1, GDI1, GFAP, GGT5, GIPC1, GJA1, GLUL, GNA11, GNA12, GNA13, GNAI1, GNAI2, GNAI3, GNAQ, GNAS, GNB1, GNB2, GNB3, GNG12, GPD1, GPD2, GPR17, GPRC5B, GPT, GPX1, GSN, GSS, GSTA4, GSTM3, GSTM4, GSTO1, GSTP1, GSTT1, GSTZ1, GUCY1A2, GUCY1B1, GYG1, HAAO, HCK, HDAC6, HEBP1, HGS, HNMT, HRAS, HSPA2, ICAM1, IFIT1, IFIT3, IFT43, IKBKB, ILK, IMPA1, INF2, INPP4A, INPP5D, INPPL1, IQSEC1, IRF9, ITGA3, ITGA7, ITGAV, ITGAX, ITGB2, ITGB8, ITPR1, ITPR2, ITPR3, IVD, JAK1, JUP, KDSR, KRT8, LGALS3, LIMS1, LRP1, LTA4H, LYN, MAOA, MAOB, MAP1B, MAP4, MAP4K4, MAPK1, MAPK3, MAPK8, MAPK9, MAPRE2, MDH1, ME1, MECP2, MGLL, MPP1, MRAS, MT1E, MT1X, MTA1, MTAP, MTR, MVP, MYD88, MYLK, MYO1C, MYO6, NCAM1, NCKAP1, NCKAP1L, NDUFB3, NDUFB4, NF1, NLRX1, NME3, NQO2, NT5C, NT5E, NUMB, OPLAH, OTUD7B, PAFAH1B1, PAK2, PALS1, PARP4, PARVA, PCBD1, PCYT2, PDE6D, PDLIM5, PEBP1, PFKL, PFKM, PGAM2, PGLS, PGM3, PHKA1, PHKB, PHLDA3, PIK3C3, PIK3CA, PIK3CB, PIK3R1, PIP4K2A, PIP4K2B, PIP5K1A, PIP5K1C, PKM, PLAAT3, PLCB2, PLCB3, PLCD1, PLCD3, PLCG2, PLCH1, PLD2, PLEC, PLPP3, PML, PNPO, PON2, PPM1A, PRDX1, PRDX6, PRKAA1, PRKAB2, PRKAG1, PRKCA, PRKCB, PRKCD, PRKCG, PRKD1, PRKRA, PSAT1, PTEN, PTPA, PTPN11, PTPRA, PTPRC, PTPRD, PURA, PYCARD, PYGL, PYGM, RAB13, RAB21, RAB23, RAB27A, RAB27B, RAB4A, RAB5A, RAB5B, RAB5C, RAB8A, RAB8B, RAC1, RAC2, RALB, RALBP1, RAP1A, RASA3, RB1CC1, REPS2, RGS10, RHOA, RHOC, RHOG, RHOQ, ROCK1, RPS6KA1, RPS6KA3, RPS6KA5, RRAGB, RRAS, RRAS2, S100A10, SEL1L, SERPINA5, SERPINB1, SERPINB6, SERPINB9, SH3BP2, SH3GLB1, SHMT1, SIRT5, SLC1A3, SLC25A20, SLC2A5, SMAD1, SMAD2, SMAD3, SMAD5, SNAP23, SNTA1, SORBS1, SORBS2, SPARC, SPTAN1, SPTBN1, SSH3, STAM, STAM2, STAT5A, STAT5B, STK11, STK38, STK38L, STOM, STXBP3, SULT1A1, SYK, SYNE1, TALDO1, TAOK3, TBC1D1, TBXAS1, TIAM1, TJP1, TKFC, TLN2, TMOD1, TNIK, TNS1, TOLLIP, TP53I3, TRIM22, TSC2, TTC9, TYK2, UGP2, UROS, UTRN, VAV1, VCAN, VIM, VPS11, VPS16, VPS33A, VPS39, VPS41, WDR1, WDR44, WWC1, YES1, YWHAE
